Paper: PMC10806268 (part 126 of 167)
Source: Rummagene, which extracts columns of genes from supplementary tables. Genes are given as human symbols even where the study used another organism, and not in the table's order.

Column: mmc5.xlsx-h_all_v2022_1_Hs_symbols-Unnamed_574
Genes (315): ABCC1, ABCG1, ACTB, ADIPOQ, AGTR2, AIFM1, AJUBA, ALKBH8, AMFR, ANO1, AOX1, APIP, APLN, APOA2, AR, ARHGEF2, ARMC5, ASS1, ATP10A, ATP6V1C1, ATXN1L, BAD, BANF1, BARD1, BBC3, BBIP1, BBS7, BCL11A, BIRC5, BLOC1S3, BRSK1, BST1, BTBD8, BTK, BTNL2, BTNL8, C4A, CACNB2, CACNB4, CARD18, CASR, CAV2, CCKAR, CCL19, CCNA2, CD40, CD40LG, CD86, CD8A, CDC25C, CDC42, CENPQ, CLEC12B, CLEC2A, CPNE5, CREB3L1, CTR9, DACT1, DAGLA, DAZ4, DDR2, DEGS1, DND1, DPY19L2, EIF5A2, EPHA6, EYS, EZR, FASN, FBXO44, FBXW7, FKBP6, FLI1, FOXJ2, FUBP1, FZD7, FZD9, GATA4, GATAD2A, GATM, GCH1, GHRL, GIT1, GJC1, GK2, GLG1, GPR6, GRB2, GRIN1, GRM1, GRSF1, GTF2A2, GUCY2D, GUSB, GZMB, H1-3, H2AX, H2BC12L, H4C2, HADHA, HAP1, HCLS1, HCN3, HDAC1, HEXB, HLA-DPA1, HLA-E, HOOK3, HOXA13, HRH2, HSF1, HSP90B1, HSPA5, HTT, HYAL2, IDS, IFNA6, IFNB1, IFT22, IKZF4, IL17RC, IL20RB, IL21, IL22RA1, IL5, INHBB, INPP5K, IQGAP2, IRX4, ITGAV, ITGAX, ITGB1, ITPKB, JAK2, KAT2A, KCNC4, KCNMA1, KCNQ5, KDM3A, KL, KLF15, KRTAP19-4, KRTAP24-1, LEF1, LGALS1, LMLN, LMO3, LOX, LOXL2, LOXL3, LRP8, LSR, LURAP1, LYL1, MAP10, MAPK10, MARS1, MCTP2, MEFV, MKNK2, MLLT1, MLLT6, MNAT1, MPDZ, MPIG6B, MRPS18A, MT-CYB, MTA3, MTMR4, MYD88, MYF6, MYH1, MYO6, NCKAP1L, NCOA1, NCOR1, NENF, NME3, NMT1, NONO, NOTCH2, NOTCH3, NPTX1, NRARP, NSFL1C, NTRK1, OR10G4, OR1L6, OR4N4, OR51T1, OR8D2, OTX2, PAN2, PCDHGB3, PCSK9, PDE3A, PDE4D, PDGFRB, PDHA1, PDIA3, PDPK1, PELP1, PFN2, PIK3R4, PLAC8, PLPP3, POLR2A, POLR2D, POU2AF1, POU3F2, PPP2R1A, PPP2R3C, PPP2R5C, PRAMEF10, PRKCB, PRKCI, PRSS2, PTEN, PTGS1, PTPN14, PTPRB, PYCARD, RAB8A, RALB, RAP2A, RASGRP1, RB1, RCN3, RECQL5, RGS6, RIC1, RNASE1, RNASE3, ROCK1, RPEL1, RPL23, RPL5, RPS27A, RPS6, RSPH1, RSPO2, RTKN, RUVBL2, RXFP4, SAMD4B, SCO2, SCX, SDHB, SEMA5A, SERPINA5, SGIP1, SHANK3, SHC3, SHH, SHQ1, SIAH1, SLC2A10, SLC39A3, SLC44A4, SLC4A2, SLC6A13, SLC6A2, SLC9D1, SLIRP, SLK, SMAD2, SMAD3, SMARCA2, SMO, SNCA, SNRPE, SORL1, SP100, SPDYE2, SPOCK2, SPRY4, STC1, SYTL4, TAC1, TAF2, TBC1D19, TBCD, TBX19, TGFA, THY1, TMEM9B, TNFRSF10C, TNN, TOR3A, TRAPPC2L, TRIB3, TRIP4, TSNAXIP1, TSPO, TUBB6, TUBB8, TXN, UBA52, UBE2Q1, UBE3A, UBQLN1, UGT8, UPB1, UQCR10, VENTX, VSX2, WARS1, WDR62, XRCC3, YWHAH, ZBED1, ZMIZ1, ZNF404, ZNF658, ZNF749

Column: mmc5.xlsx-h_all_v2022_1_Hs_symbols-Unnamed_575
Genes (318): ABCB4, ABR, ABT1, ACTL6B, ACTN2, ADAM17, ADCY10, ADIPOQ, AK5, ANGPT2, ANGPT4, APBB1, APLP1, APOBEC1, ARF1, ARF4, ARHGEF10, ARRB2, ATAD1, ATAD2, ATF5, ATG12, ATL2, ATP6V1H, ATP8B2, AVPR1B, AXIN1, BANK1, BARD1, BASP1, BCAP29, BCL10, BCL3, BIRC3, BLK, BRIX1, BRSK1, BUB1, C4B, CACHD1, CACNB3, CACNG7, CARTPT, CASR, CAV1, CCDC66, CCNE1, CCNE2, CD200, CD40LG, CD8B, CDC27, CEMIP, CEP85, CFAP410, CFAP91, CIDEB, CLEC12B, CLTRN, CNOT2, COA3, CRELD1, CRTAM, CUTC, CXCR2, CXCR4, DBNL, DCTN4, DDX21, DEDD, DMAC2, DRC1, EGFL7, EHD2, EIF2AK3, EIF2S2, EMC6, ENPP3, ERO1A, FAM53B, FBXO22, FFAR2, FMN2, FRMD1, FURIN, FXYD4, FZD9, GCK, GFAP, GFRA1, GIN1, GLP2R, GNG2, GOLPH3L, GPRC5B, GPX1, GRM2, GSK3A, GTF2F1, GTPBP3, H1-4, H1-5, H3-3A, H4C5, HADH, HDAC2, HDAC3, HES5, HESX1, HFE, HILPDA, HINT1, HIP1R, HLA-DPB1, HLA-G, HNF4A, HRAS, HSP90AA1, HSPA8, HTT, IAPP, ID2, IDI2, IDUA, IFI16, IFNA2, IFNA7, IFNG, IL17D, IL19, IL6, INPP5J, INS, IP6K2, IQSEC3, ITGA8, ITGAX, ITGB1, ITPR1, JAK1, JUP, KDM3A, KMO, KMT5A, KRTAP19-5, KRTAP27-1, LGALS3, LIPT1, LOXL1, LRIG2, LRP8, LSM10, LY6G6F, LYN, LZTS2, MAP1S, MAPK13, MCUB, MEOX2, MEP1A, MESP1, MFGE8, MLLT6, MRPS10, MSTN, MTA1, MYD88, MYH2, MYLK, MYOCD, MZT1, NAA38, NCKAP1L, NCOR2, NEXMIF, NKX2-1, NME4, NOTCH4, NPAS2, NPHS1, NR1H2, NRXN1, NTRK2, NTSR1, NUDT1, NUDT15, OPN1MW, OR2Z1, OR4C13, OR51A4, OR5C1, OR5M10, OR8B4, OTUD5, PAPLN, PAX9, PCDHGB2, PCID2, PCSK1N, PECAM1, PER2, PEX7, PIK3C2A, PLA1A, PLCE1, PLEKHO1, PLP1, PNPT1, POU3F3, PPARG, PPIP5K1, PRKCB, PRKCD, PRR14, PRSS3, PRSS8, PTGS2, PTK2, PTPN11, PTPRM, PUM3, RANBP10, RAP1GDS1, RAP2B, RAPGEF6, RARA, RASSF2, RBM47, RBM8A, RECQL4, RESF1, RETN, RNASE2, RNASEK, RORA, ROS1, RPL11, RPS28, RPS6KA1, RUNX2, RYR2, SDHC, SELENON, SEMA7A, SEPTIN14, SERPINA6, SERPINF1, SIAH2, SLC11A2, SLC2A10, SLC39A2, SLC39A3, SLC50A1, SLC6A15, SLC6A17, SLC6A3, SLC8A2, SLC9A7, SMAD3, SMAD4, SMARCA4, SND1, SNRPF, SNX1, SOHLH1, SOX2, SPAG9, SPDYE21, SPTBN4, SRC, ST8SIA2, STK4, STMP1, SULT1A4, SUPT6H, TAF4, TAX1BP3, TBCE, TBK1, TBX18, TGFB1, THY1, TMEM100, TNFRSF10B, TNFSF8, TP53TG5, TPGS1, TRA2B, TRAF6, TRAPPC4, TREM2, TRPM1, TRPV4, TUBB, TUBB2B, TYMS, UBB, UBE2N, USO1, USP17L2, USP9X, VARS2, VASH2, VPS11, VPS29, WDR13, WNK4, WNT5A, WRN, XCL1, ZC3H15, ZDHHC8, ZFHX3, ZNF106, ZNF16, ZNF284, ZNF337, ZNF608

Column: mmc5.xlsx-h_all_v2022_1_Hs_symbols-Unnamed_576
Genes (314): ABCG5, ACSBG2, ALDH1A2, ANAPC5, ANO1, ANO10, ANO8, ANXA1, ANXA6, AP2A2, APC, APLP2, APOD, APTX, ARL8B, ARTN, ASCL2, ASH1L, ATP2A1, AURKB, AXIN2, AXL, AZU1, BAD, BAX, BCL2, BCL6, BMI1, BOK, BRSK1, C2CD4B, C4BPA, CAB39, CACNA1I, CAV1, CAV3, CBFA2T3, CCDC141, CCIN, CCNA1, CCNF, CD177, CD19, CD274, CD44, CD5, CD74, CDC34, CDK1, CELF4, CERS2, CHD1L, CHST2, CITED1, CNOT3, COLEC11, CPAMD8, CPAP, DCLRE1B, DHRS4L2, DLL1, DLL4, DNAJB2, DOK3, EHD4, ENPP7, EP400, EPPK1, EVI5, EXO1, FABP6, FAM91A1, FBLL1, FBXL7, FBXW7, FCGR1A, FDXACB1, FOXH1, GATA6, GATC, GBA1, GBP7, GCM1, GDAP1, GFER, GIT1, GNA14, GNAI3, GNAT3, GOLGA8B, GP6, GPR137, GPRC5B, GPRIN3, GRIA4, GRIK4, GRM2, GSK3B, GTF2F2, H1-5, H3-3B, H4C13, HACD1, HAND1, HAS1, HAS2, HDGF, HEG1, HFE, HIF1A, HIP1, HIPK2, HLA-DQA1, HLX, HNRNPA1, HSP90AA1, HSP90AB1, HSPA9, ICAM1, ID4, IFNA8, IL6R, INSIG1, INTS14, IRX3, ISYNA1, ITGB1, ITGB2, ITM2A, JAK3, JPH4, KAT2B, KCNA1, KCND1, KCNH6, KCNQ1, KIF1A, KIRREL3, KLK7, KRTAP19-6, L3MBTL4, LACTB2, LATS2, LGALS9, LOXL2, LRRC52, MAF, MAP2K1, MAP3K7, MAPK8, MARCHF7, MARK4, MBD2, MFSD2B, MGAT3, MGST1, MMP9, MNS1, MT-ND1, MT3, MVB12B, MYH3, MYNN, MYO1C, MYO6, NANOS1, NAT10, NENF, NOAZFP, NOC2L, NPM1, NR4A2, NRCAM, NTRK3, OR10H5, OR1K1, OR4C12, OR51A2, OR5M1, OR9G4, ORMDL3, OSTN, OTUB1, OTULIN, OXTR, PALS1, PBX1, PCDHGB1, PCSK6, PDE12, PDHA2, PDK2, PDLIM1, PEX13, PICALM, PIK3C3, PLEKHG7, PLXNA1, PML, PNP, PPM1F, PPP2R5A, PRCD, PRDM1, PRKCE, PRKCZ, PRSS12, PSEN1, PTAFR, PTCH1, PTGS2, PTPRA, PUS7, RAB23, RARRES1, RARRES2, RBM15B, RBM8A, RELA, RNASE3, RORC, RPL14, RPL17, RPL37, RPS29, RPS3, RTP3, S100A10, S1PR2, SCARB2, SCUBE1, SDHD, SELE, SELENOS, SERPINF1, SERPINI1, SETD5, SHMT2, SIN3A, SKA2, SLC2A8, SLC33A1, SLC39A2, SLC5A6, SLC6A4, SLC8A1, SLFN12, SLFN14, SLIT2, SMAD1, SMAD4, SMAD5, SNRPE, SNRPG, SNX2, SOCS1, SOD1, SP5, SPDYE5, SREBF1, SS18L2, STAU2, STK26, STK33, STK36, STRADB, SUDS3, SULT2B1, SUSD4, TAF4B, TBC1D10C, TEC, TEK, TERF2IP, TEX264, TGFB2, TLE6, TLR3, TM7SF3, TMEFF1, TMSB4X, TMTC4, TNFRSF10A, TRAF4, TREM1, TRIL, TRPM8, TRPV2, TSC1, TSNAXIP1, TUBA1A, TUBA3E, UBC, UBE2V1, UBE2W, UBIAD1, UGDH, URI1, UVRAG, VAMP7, VBP1, VGLL4, WIPF3, WNK3, XDH, XRCC5, YBX1, ZBTB34, ZC3H10, ZCCHC4, ZNF207, ZNF398, ZNF628, ZNF677

Column: mmc5.xlsx-h_all_v2022_1_Hs_symbols-Unnamed_577
Genes (311): AATF, ABCB11, ABCG8, ACAD9, ADA2, ADAM15, ADGRE2, ALMS1, AMBRA1, ANAPC7, ANKLE2, ANXA7, AP2A1, APOA1, APOD, APOF, ARNT, ASS1, ATG5, ATP10D, ATP2A2, ATP2B4, ATP5PB, ATP6V1B1, ATP6V1D, ATP6V1E1, ATP8A2, BABAM2, BCL7A, BFSP1, BHLHE41, BICDL1, BRCA1, BRINP2, BUB1B, CACNA1F, CACNA1H, CACNB4, CASR, CCDC88C, CCM2, CCND1, CD59, CDH22, CDK5R1, CHORDC1, CHRM2, CNOT4, COG6, CPSF1, CRIM1, CTDP1, CUBN, CXCL8, DAPL1, DHFR, DNAI2, DNAJA1, DNAJA3, DUS1L, DYNLT1, EHD3, EIF2AK4, ERBIN, ERO1A, FBLIM1, FBXO5, FBXW7, FNIP2, FOXL2, FOXO4, FRMD8, FRYL, FUBP3, FZD4, GAPDHS, GEN1, GGNBP2, GHRL, GJD3, GLB1, GLDN, GMEB2, GNAQ, GPER1, GPRC5D, GRID2, GRIK5, GRM5, GSTO1, GTF2H1, GXYLT1, H1-1, H3C13, HADH, HAS2, HCFC1, HHEX, HIF1A, HIP1, HLA-DQA2, HLA-DRB1, HMGB1, HNRNPA2B1, HP, HSP90AA1, HSP90AB1, HSPD1, IFNB1, IGF1, IL6ST, INSR, IP6K1, IRS2, ITGB2, ITGB3, ITM2C, JARID2, KCNA2, KCNB1, KCND2, KCNK5, KDM3A, KDR, KIRREL1, KISS1, KLF15, KLK6, KRTAP19-7, LDB1, LHX1, LIN28B, LONP1, LOXL3, MAFG, MAP2K2, MARCHF7, MBD3, MCIDAS, MCM3AP, MCU, MED17, MED4, MELK, MEPCE, MGME1, MGST2, MME, MMGT1, MOV10, MS4A1, MSH2, MT-ND2, MTARC1, MTHFR, MYH4, MYLK2, MYO1G, MYOC, MYOD1, MYPOP, NAT10, NCCRP1, NIBAN2, NIN, NLRP10, NMRK2, NOP10, NPBWR1, NPBWR2, NPC1, NPTX1, NRL, NTNG2, NUP88, ODAD1, OGFOD1, OR1D4, OR2A5, OR2L13, OSGIN1, OVOL2, PAFAH1B1, PBX2, PCDHGA11, PDE3B, PDHB, PDK3, PEX19, PHB1, PIK3CA, PKN1, POMC, PPARD, PPP1R8, PPP2R2D, PRELID1, PRKCE, PRRG4, PSEN1, PSEN2, PSG5, PTCH1, PTEN, PTN, PTPRE, PYCR2, RACGAP1, RAG2, RALGPS1, RB1, RBMX, RDX, RELB, REPS1, RHBDL1, RIMS2, RNASE4, RNF114, RNF31, RNF8, ROR2, RPE65, RPS2, RPUSD2, RPUSD4, RRAS, SAFB2, SAP18, SAPCD2, SCIMP, SCN1A, SELENOS, SELP, SEMA3B, SERINC1, SGK1, SH3BGRL2, SHISA8, SHLD2, SIGIRR, SIX4, SLC25A12, SLC2A8, SLC4A5, SLC6A15, SLC6A2, SLC6A6, SLC7A5, SLC8A3, SLC9A4, SLX1A, SMAD2, SMAD5, SMAD9, SMARCB1, SMC3, SORL1, SOS1, SOX8, SPHK2, SPIRE1, SPIRE2, SRGAP2, SRPK3, SSH1, STIL, STING1, STRN3, SYK, SYNGAP1, SYNJ2BP, TAF5, TAGLN, TBC1D2, TBPL1, TBX1, TCL1B, TESK1, TGFBI, THOC1, TLR4, TLR8, TMEM38B, TMOD2, TNF, TNFSF11, TOLLIP, TREM2, TRIM17, TRIM21, TRPC3, TSC1, TSC2, TUBB8B, UBA1, UBASH3B, UBE2V2, UGP2, UPF1, USP27X, VAPA, VDAC2, WNT3A, XBP1, XPA, YES1, ZC4H2, ZNF830, ZSCAN5B, ZSWIM5

Column: mmc5.xlsx-h_all_v2022_1_Hs_symbols-Unnamed_578
Genes (314): ABI3, ABO, ACACB, ACRV1, ACTA1, ACTB, ACVR1, ADAM22, AGAP9, AGO2, AKIRIN1, AKIRIN2, ALDH1A2, ALKBH4, AMIGO2, ANGEL2, ANO10, APLN, ARF6, ARG1, ARHGAP22, ARRB1, ASAH1, ATOH8, ATP2A3, BARHL2, BCL11B, BCL2, BGLAP, BHLHE22, BMAL1, BMP1, BRCA2, C1QTNF12, C4BPB, CACNA1G, CACNB4, CACNG8, CASP4, CBL, CCNG1, CCNG2, CD151, CD22, CD24, CDK11B, CDK5R1, CEACAM6, CFAP100, CHEK2, CHMP1A, CHMP7, CHST11, CHST3, CKAP2, CLDN1, CLEC4D, CLTRN, CXCL1, CYP4F2, DDR2, DEFB136, DGKD, DNAJC2, DNALI1, DOCK1, DTD1, EAF2, EHD2, EIF2AK3, EIF4ENIF1, ELP2, ERAP1, ERO1A, EVPLL, F2R, FAAP24, FABP4, FGF20, FZD5, FZD8, G2E3, GATA1, GC, GEM, GPR37, GRHL2, GRIN1, GRIN2A, GRM4, GRN, GTF2I, GUCY1A2, HAND2, HAS2, HAUS7, HCLS1, HLA-A, HLA-DQB1, HLA-DRB1, HMGB2, HNRNPAB, HPGD, HSPA1A, HSPE1, HTR1A, HYAL1, IFI27, IFNE, IFNG, IFT20, IGF2R, IGSF10, IL19, IL7, INO80D, INSRR, IRF8, IRS2, ITGB3, ITGB4, ITLN1, JUNB, KCNA5, KCND3, KCNIP3, KCNK13, KDM5A, KIF7, KIRREL3, KL, KLF5, KLF7, KLK10, KRT73, KRTAP20-1, LAG3, LCN1, LIF, LMO3, LOXL4, LRRTM1, MAF, MAGOHB, MAP2K3, MAPK1, MAPKAPK2, MARK1, MBD2, MCTS1, MED1, METRN, MIF4GD, MIOS, MMP2, MORF4L2, MRC1, MRPL14, MSH3, MSX2, MT-ND3, MT-ND5, MT1B, MT3, MYH6, MYOG, MYPN, MZB1, NCF1, NIPA1, NKD1, NOG, NPBWR2, NPC1, NPPA, NR1H2, NR2E1, NR3C1, NRP1, NRTN, NTF3, NUP98, NUPR2, OOEP, OR10A4, OR14A16, OR2T2, OR5M11, OSBPL2, P3H1, PANX2, PARD6G, PARP14, PBX3, PCDHGA10, PDCD1, PDCD4, PDE7A, PDGFA, PDK1, PDK4, PECAM1, PEX2, PEX7, PF4, PHYH, PIK3CA, PIK3R1, PJVK, PKN2, PLA2G10, PLA2G4C, PLIN5, PLSCR5, PLXNA4, PPP3CA, PPP3R1, PRDM9, PRKCG, PRKCH, PRKDC, PRRG3, PSMD1, PTEN, PTPA, PTPN2, PTPRF, RAB34, RAB8B, RAPGEF2, RC3H2, RELA, RHOG, RINT1, RNASE6, RNASEK, RNF121, RNF128, RPS3, RPS6KA3, RPTOR, RSPH4A, RYK, SAMSN1, SCN1B, SCRN2, SERPINA1, SF1, SKI, SLC38A1, SLC38A7, SLC40A1, SLC4A10, SLC6A9, SLC9A1, SMAD3, SMAD6, SMARCC1, SMTNL2, SMURF2, SNAP29, SOCS6, SOX13, SOX9, SPAST, SPINK1, ST6GALNAC5, STAT3, STK40, SUDS3, TACR1, TAF6, TBX2, TEK, TGFBR1, THY1, TIMM22, TMEM150C, TMEM39A, TMSB4X, TNKS, TRA2A, TRAF6, TRAPPC4, TRH, TRIM27, TRIM4, TSEN54, TSNAX, TUBA8, UBA7, UBE2K, UBQLN2, UBQLN4, UCK2, ULBP2, USP34, USP8, UTRN, VEGFA, VPS4A, VPS4B, VSIR, VSX1, WNT4, XPNPEP1, XRN1, YIPF7, YTHDF2, ZBTB2, ZDHHC22, ZFP36, ZSCAN22, ZSWIM6

Column: mmc5.xlsx-h_all_v2022_1_Hs_symbols-Unnamed_579
Genes (307): ABLIM1, ACADS, ACTA2, ACTG1, ACVR1B, ADIPOQ, AKIRIN2, ALMS1, ANGPT1, ANK1, ANXA1, ANXA3, AP3B1, APOE, AQP9, ARG2, ARHGAP35, ARHGEF7, ASH1L, ASPH, ATP2B4, ATR, AURKA, B2M, BAG5, BAIAP3, BARHL2, BCL10, BCL3, BGN, BIN2, BRF1, C5, CACNG7, CALHM6, CASP3, CAVIN1, CBFA2T3, CBLB, CCNG2, CD34, CD40LG, CD74, CDK1, CDKL3, CDON, CFAP157, CHST10, CHTF8, CNOT6L, CPA4, CSRNP1, CXCL2, CXCR3, DACT1, DAZ3, DBNL, DISC1, DLL4, DRAXIN, DTNBP1, DYNC1H1, EHD3, EHF, EIF2AK4, EIF4A3, EIF6, ELOVL3, ENPP1, EPS8L3, ERBIN, EXO1, FBXL8, FEZF1, FRMPD3, FUZ, GATA2, GCDH, GEM, GOLGA1, GPHRA, GPKOW, GPR137B, GRIN2A, GRIN2B, GRM5, GUCA1A, H3C7, H4C14, HAMP, HAUS6, HDAC1, HDAC2, HLA-B, HLA-DQB2, HMGB1, HMGN1, HNRNPC, HNRNPU, HOMER3, HPGD, HPN, HSPA1B, HTR1B, HTR2A, IFI16, IFNG, IFRD1, IGF2, IL18, IL9, INA, INPP5E, ITGB1BP1, JAK2, JUP, KCNB1, KCNIP2, KCNIP3, KCNK12, KIF27, KPNA2, KRTAP20-2, LACRT, LARGE1, LCMT1, LGR4, LHFPL4, LIG4, LMO4, LPA, LPGAT1, LRFN4, LRRC26, LRRC52, LYL1, MAFG, MAP2K5, MAP2K6, MAPK11, MAPK3, MAZ, MDC1, MED21, METTL5, MICALL1, MIPEP, MLH3, MMP8, MRM2, MRPS26, MT-ND4, MT-ND6, MT1E, MTCP1, MTHFD1, MTMR2, MYH7, MYLK3, MZF1, NANOS3, NAPRT, NAV2, NBL1, NENF, NIPA2, NOD2, NOTO, NPAS2, NPM1, NPPB, NRAS, NTF3, NTRK3, NVL, OGG1, OR13A1, OR2T5, OR8G5, PARD6B, PAX2, PBK, PCDHGA9, PDE8A, PDK2, PEA15, PENK, PEX5, PFN2, PGA5, PHB1, PHF12, PI3, PIGA, PIK3CB, PIK3R4, PILRB, PIP4K2A, PIP5K1A, PIWIL1, PKN1, PLXNA2, POLD4, POR, PPARG, PPP1R12A, PPP1R9B, PPP2R5B, PPP3CB, PRPF19, PRR5, PRTN3, PSMD2, PTGFRN, PTH, PTK6, PTPRN, PXN, PYGO2, QRSL1, RAB17, RAB7B, RDX, REN, RET, RFPL1, RGS4, RHOT1, RIF1, RNASEL, RNF126, RNF213, RPA1, RPS17, RPS6KB1, RPS6KC1, RPS7, RS1, RTP5, S100A7, S100PBP, SCN2B, SEC11C, SEMA5B, SERPINB9, SERPINF1, SIRT6, SKI, SKP1, SLC22A13, SLC25A23, SLC40A1, SLC47A1, SLC8A2, SLC9A2, SLC9C1, SLIT2, SLN, SMAD4, SMAD7, SMARCC2, SOCS2, SP1, SPINK2, SPPL2B, SRPX2, ST18, STK11, STOML2, TAF10, TAF7, TCF7, TEKT3, TESK1, TGFBR2, TIAM1, TIMM50, TLK1, TM4SF1, TMEM14A, TMEM204, TMEM38B, TRIM59, TRIM77, TRPC1, TRPM4, TRPV2, TTBK1, TUBA8, UBAC2, UBE2A, UBQLN1, ULBP1, ULK1, UMPS, UNC13C, UNC5C, USP1, USP27X, UTP4, VAMP4, VIL1, VPS11, YTHDC1, ZFP69, ZNF655, ZW10

Column: mmc5.xlsx-h_all_v2022_1_Hs_symbols-Unnamed_580
Genes (311): A1CF, ABHD10, ABT1, AKR1B10, AKR1C3, ANKRD27, ANKZF1, ANXA2, APC, APOB, APOC2, APP, ARF1, ARID5B, ARRB1, ARRB2, ASIC2, ATF1, ATP6V1A, ATP6V1B2, ATP7A, AZU1, B2M, BBS2, BCL6, BICD1, BMP10, BMP2, BMP6, BPY2, BUB3, C1QBP, C6, CACNG6, CAMKV, CARTPT, CAV1, CCAR2, CCL13, CCR2, CD200, CD81, CDK5R2, CEP97, CHST9, CISD2, CLEC1B, CLEC6A, CLTRN, CPLANE2, CXCL3, CXXC1, CYRIB, DAZ2, DDIT4, DENND5A, EFCAB9, ENPP3, ERAP2, ESPN, FGF19, FHOD1, FKBP10, FOXH1, GATA3, GBF1, GBP7, GBX2, GCG, GFI1, GNPTAB, GOLGA2, GPC3, GPER1, GRB2, GRIK2, GRIN1, GRIN2B, GSK3A, GUCY1A1, H2BC11, HCAR2, HDAC1, HDAC2, HELB, HEXA, HHEX, HK1, HLA-C, HLA-DRA, HMGA1, HMGB2, HNRNPF, HOMER1, HPR, HSD17B13, HSD3B1, HSP90AB1, HSPA2, HTR1D, HTR2B, ID1, IFNK, IGF1, IGF1R, IGFALS, IL11, ILRUN, IMPG2, INTS12, IRS1, ITGB5, JUN, KCNC1, KCNIP1, KCTD8, KIAA0319, KMT2E, KRTAP21-1, LAG3, LANCL2, LASP1, LBX2, LDAH, LGI2, LIMK1, LIN9, MAEL, MAF, MAP2K6, MAPK7, MAPK9, MARCHF2, MARF1, MASP1, MAX, MBP, MCOLN3, MED1, MEN1, MGARP, MICAL1, MICAL3, MLH1, MNS1, MRPS24, MSGN1, MST1R, MT-ND4L, MTHFR, MTR, MYADM, MYH14, MYH8, MYLIP, NABP2, NCK1, NDE1, NDRG3, NHERF1, NOG, NOP53, NOX1, NPPC, NR1D1, NR1H4, NTF4, NUAK1, NUMA1, NXN, ODAM, OPLAH, OR14I1, OR52B2, OR5H6, OR6C6, OSTN, PAX5, PBRM1, PCDHGA7, PDCD1LG2, PDCD4, PDE4B, PDE9A, PDGFA, PDK3, PGC, PGF, PIAS2, PIGC, PIGM, PIGW, PIK3CG, PIK3R1, PIK3R4, PILRA, PIWIL1, PLA2G5, PLOD3, POLL, POU4F1, PPP1R9B, PRAMEF9, PRCP, PRKAA1, PRKCI, PRKCQ, PSEN1, PSG9, PSMB3, PTGS2, PTPN2, PTPRC, PTPRO, RAP1A, RBMXL1, RBPJ, RC3H2, RENBP, RHEB, RIPK1, RNASE9, RNASEK, RNF114, ROBO1, RPA2, RPL35A, RPS15, RPS6KB2, RXRA, S100A12, SCARB2, SCN4B, SEC22B, SEC24D, SERPINA4, SERPINB13, SERPINC1, SESN2, SFRP1, SFXN3, SGCE, SHH, SHISA8, SKOR1, SLC16A3, SLC1A4, SLC25A24, SLC39A5, SLC47A1, SLC8A3, SLC9A3, SLF2, SMAD1, SMARCD1, SPHK1, SPINK1, SPINT1, SPP1, SPTBN2, SRC, SRPRB, ST8SIA4, STON2, STX16, STX1A, SYAP1, TADA2A, TAF9, TAOK1, TBC1D19, TBX1, TET1, TEX15, TGFBR1, TGFBR3, TIFAB, TMEM161A, TMEM250, TNF, TNK1, TPRN, TRIAP1, TRIP4, TRPC3, TTC5, TUBB6, UBB, UBE2B, UBE2E1, UNG, UPF1, USP14, USP6NL, VDAC1, VIM, VNN1, VWC2, WEE2, XKR6, YBX1, YJEFN3, YOD1, ZBTB16, ZBTB4, ZBTB7A, ZDHHC13, ZEB1, ZEB2, ZP3, ZSWIM4

Column: mmc5.xlsx-h_all_v2022_1_Hs_symbols-Unnamed_581
Genes (302): ABCB11, ACTBL2, ACTN2, ADGRD1, ADPRS, AGBL4, AMBRA1, AMHR2, AMIGO1, ANGPT4, ANKRD27, APPL2, AR, ARHGEF2, ARRDC3, ATF3, ATM, AURKB, BARD1, BBS4, BEND3, BLOC1S4, BLVRA, BRCC3, BRSK2, BSN, BTK, CALHM6, CARD9, CASP6, CAV2, CCDC14, CD27, CD276, CD28, CD34, CD46, CDH1, CDH26, CDY1, CENATAC, CFAP47, CHFR, CHMP2A, CHMP5, CHRNA6, CLCF1, CLDN1, CLEC4G, CNOT10, CNTN5, COG3, CRELD2, CRIPTO, CSDC2, CYP39A1, CYP7B1, DMGDH, DRAXIN, ELAC2, ELOVL6, ELP1, EMC7, ENPP2, EOGT, FCN3, FIGLA, FOSL1, GALR3, GCH1, GJB2, GMNN, GOLGA3, GOLGA7, GPR143, GRAMD1B, GRHL1, GRIN2B, GRIN2C, GSK3A, GSK3B, H1-10, HAND2, HAUS8, HBP1, HCN1, HDAC2, HDGF, HEXB, HIF1A, HK2, HLA-DPA1, HLA-DRB1, HMGN1, HMOX1, HNRNPH1, HNRNPLL, HRAS, HSD3B2, HSPA5, HSPB2, HTR1E, HTR3E, HTRA2, ID2, IFNE, IFNG, IFNW1, IGFBP2, IL12A, IRX3, ITGB6, JPH1, JUP, KCNC2, KCNH1, KIF2B, KIF3B, KLC2, KMT5A, KNL1, KRTAP21-2, LALBA, LAMP1, LAPTM4B, LARP6, LETM1, LGR5, LIMS1, LIN28B, LRIG2, MAFG, MAGI2, MAP2K1, MAP2K7, MAPK1, MAPK11, MAPK12, MARCHF11, MARS2, MASP2, MAZ, MME, MNS1, MPDU1, MRPL17, MRPS15, MSC, MT-ATP6, MT-ND5, MT3, MTA2, MTPAP, MXD1, MYC, MYD88, MYH9, MYO9A, NDNF, NDRG4, NENF, NKX2-1, NKX2-8, NLGN2, NOP53, NPR1, NR1H4, NRG1, NRN1, NRROS, NTRK1, NUP155, NUPR1, NXPH1, OPRD1, OR2A7, OR52E1, OR5K2, ORC1, OTUD4, OXSR1, P2RX6, PACC1, PARL, PAX6, PCDHGA6, PCLAF, PDGFA, PDGFB, PDK4, PDPK1, PGAP3, PGF, PHB1, PIGF, PIK3CA, PIK3R2, PLA2G6, PLAUR, POLN, POU4F1, POU4F2, PPP3CA, PRAMEF12, PRKAA1, PRKCZ, PRKDC, PSAP, PSMD1, PTCD2, PTPRS, PTX3, RACGAP1, RAPGEF5, RASA1, RASSF2, RBM15, RBPMS2, RC3H2, RGCC, RGS1, RGS18, RHOA, RHOU, RILPL1, RNASEL, RNF14, ROCK1, ROS1, RPA3, RPS20, RPS27, RPS4Y2, RPS6KA6, RPS7, S100A8, SCARA5, SCN3A, SCN5A, SERPINA1, SERPINB5, SFRP2, SGPL1, SH3PXD2A, SH3RF3, SLC12A2, SLC25A28, SLC30A1, SLC8A2, SLC9A5, SLITRK6, SMAD2, SMAD5, SMAD7, SMARCD2, SPAG16, SPP2, SQSTM1, SRC, STAB2, STX10, STXBP1, TAF1, TAF10, TAS2R43, TBC1D10A, TBK1, TBX18, TBX21, TBX3, TCAF2, TEX14, TGFBR2, THBS1, TIPIN, TNFAIP6, TNFSF14, TRADD, TRIM27, TRIM43B, TRPC6, TRPM7, TRPT1, TRPV4, TWIST1, TYR, UBC, UBE2D1, ULK1, UPF3B, UPP1, USE1, USP6, UTS2R, VEGFA, VHL, WAS, WNT3A, ZC3HAV1, ZNF174, ZNF354C, ZYX

Column: mmc5.xlsx-h_all_v2022_1_Hs_symbols-Unnamed_582
Genes (304): ACACA, ACKR4, ACRV1, ADGRB1, AGFG1, AGRN, AKAP6, AKIRIN1, ALS2, AMBRA1, ANK3, ANKHD1, ANKRD1, ANOS1, ANXA1, APOBEC1, ARL6, ASIC2, ATF4, ATP5IF1, ATP6V0C, BCAS3, BCL3, BLVRB, BMI1, BMP4, BOLA2B, BRD7, C1QC, CAV1, CAV3, CCDC66, CCL11, CDK1, CECR2, CHD7, CHD8, CHORDC1, CMIP, CNOT8, COPB2, CTSF, DAZAP2, DHRS3, DNAJB9, DTNBP1, EDEM1, EFHD2, EHD4, EID3, EIF2AK2, EIF2B5, EMB, ENPP1, EXOC4, EZR, FERMT1, FGF18, FNIP1, FOXA1, FSD1, GALR2, GATA4, GCC2, GCK, GDF6, GJA1, GOLGA4, GRIN2D, GRM5, GSK3B, GSTP1, GTSE1, H2AC20, H2BC12L, H6PD, HCRT, HFE, HHEX, HIP1, HJURP, HK2, HLA-DPB1, HLA-DRB3, HLTF, HNF1B, HNRNPK, HRG, HSD11B1, HSD17B10, HSPD1, HTR1F, HTT, HYAL2, ID2, ID3, IFNG, IFNGR1, IFT22, IGF1, IGF2, IGFBP7, IK, IL12B, IL19, ILF2, INAVA, IRS2, ISL1, ITGB1BP1, ITGB7, ITPR1, KAT2A, KCNC3, KRTAP22-1, LAG3, LAMP1, LEF1, LGI4, LPXN, LRFN3, LRP8, LSM1, LY6G6C, MAGEA2, MAGEH1, MAP1B, MAP2K2, MAP2K6, MAP3K12, MAPK13, MAPK3, MAVS, MBOAT7, MCOLN3, MED12, MEF2A, MEP1A, MFF, MFSD2A, MIDN, MOV10, MRM2, MRPS11, MRPS14, MSX1, MT-ATP8, MT-ND6, MTCP1, MVB12A, MYH10, MYH9, MYO1C, MYO5A, MYO9B, NCOR1, NECAB2, NEDD9, NEURL1, NFKBIZ, NOTO, NPR2, NR2E1, NR4A1, NRARP, NSDHL, NTRK2, OCA2, OPRK1, OR10G2, OR2A42, OR5H2, ORC2, OSBP, P2RY13, PAF1, PCDHGA5, PDE6G, PDGFB, PDPK1, PEX2, PHF1, PIGH, PIK3CB, PIN1, PIP4K2A, PITHD1, PLA2G1B, PLAAT1, PLCG2, PLPP5, POU4F2, PPP2CB, PPP3CB, PPT1, PRAMEF8, PRDX2, PRKAA2, PRKDC, PRLHR, PRSS12, PSEN1, PSRC1, PTTG1, PURA, QKI, RAB13, RABGEF1, RABL3, RCC2, REEP1, RGS2, RHAG, RHOH, RLN2, RNF115, RNF8, ROCK2, RORA, RP1L1, RPE65, RPL26, RPLP1, RPS27A, RPS3, RPS8, RTN4RL2, S100A9, SACK1H, SELENOT, SEMA4A, SEPTIN14, SERPINB3, SERPINB6, SERPINE2, SETD2, SF3A3, SHFL, SIRT6, SLC10A1, SLC10A3, SLC12A4, SLC12A5, SLC16A12, SLC28A2, SLC35F6, SLITRK6, SLX9, SMAD1, SMAD3, SMAD6, SMARCD3, SMTN, SNX6, SOX8, SPHK2, SPOCD1, SPOCK1, SRD5A1, SRF, SYK, SYNPO2L, SYT13, SYT3, TAF11, TAF2, TAOK3, TARM1, TBC1D5, TCAP, TEX11, TFAP2B, TFCP2L1, TGFBR3, THBS2, TIPIN, TMEM119, TMEM231, TNFRSF11A, TNFSF4, TPTE2, TRIM15, TRIM36, TRIM41, TRIM62, TWIST1, UBB, UBE2D2, UBE2I, UCK1, USHBP1, USP2, VCP, VWC2, WASF1, WDPCP, WDR6, WFDC1, WNT3, XIAP, YES1, ZNF117, ZNF276, ZPR1

Column: mmc5.xlsx-h_all_v2022_1_Hs_symbols-Unnamed_583
Genes (305): ABL2, ACER2, ACSL5, ACTN3, ACVR1, ADAM17, ALDH8A1, AMELX, ANG, ANXA2, APAF1, APOD, APOE, ARHGAP11A, ASIC2, ASL, ATAD1, ATP6V0D2, BAZ1B, BCHE, BCL10, BORCS8-MEF2B, BRAF, BRCA1, C21orf91, CALB1, CAV3, CCL21, CCN1, CCR2, CD28, CD3E, CD80, CDC5L, CEACAM1, CHORDC1, CLIP1, COLEC11, CRB2, CRNN, CTTNBP2, CYP4V2, DDX31, DDX39B, DHX33, DNTTIP2, DOCK5, DPH6, DRAXIN, DTL, EGFL8, EHD3, ENPP7, EPS8L1, ERBIN, ERLEC1, FA2H, FBXO48, FGF17, FGF18, FOS, FOXI3, FUBP3, FXR2, GALNT4, GATA6, GCKR, GDF15, GGCT, GHRL, GID8, GINS1, GINS4, GOLGB1, GOPC, GPR12, GRM7, GSTP1, GUCY1A2, HAP1, HAUS7, HCK, HEG1, HFE, HIC1, HIPK2, HIVEP1, HK1, HK3, HLA-DQA1, HLA-DRB4, HMGB2, HMX2, HNRNPA1, HNRNPU, HPF1, HRG, HSD11B2, HSPB1, HSPE1, HTR2A, HTT, ID4, IGF2, IGHMBP2, IL13, IL4R, ILF3, IMPACT, ITGA3, ITGB8, KCNIP3, KCNJ11, KCNJ2, KCNK2, KCTD17, KLF4, KLHL13, KNTC1, KPNA2, KRTAP20-3, LBP, LMOD3, LRRC8E, LRRTM1, LSM3, LY6G5C, MAP2K5, MAPK8, MARK1, MCRIP1, MDK, MEP1B, MIB1, MINDY1, MRPS9, MSH2, MSX2, MT-CO1, MT3, MTM1, MTX1, MUSK, MYH11, MYLK, MYO1B, MYO5A, MZT2A, NAF1, NCBP1, NCOR2, NDFIP2, NDUFAF4, NF1, NFKBIZ, NLGN4X, NLRC4, NME5, NMNAT1, NMUR2, NR1D1, NSFL1C, NT5E, NTN1, NTRK3, OCEL1, OR2T27, OR4D2, OR4K5, OR51T1, ORC4, OSBP, OSM, OTUD7B, P2RY12, PA2G4, PARP11, PCDHGA4, PDE4DIP, PDE6H, PDGFB, PDGFRA, PDLIM7, PEAK3, PER2, PIK3C2A, PIK3C3, PIK3CA, PIM1, PIP4K2A, PKD2, PPARA, PPARG, PPFIA2, PPP1R12A, PPP1R1B, PPP3CA, PPP3CC, PPT2, PRAM1, PRAMEF17, PRKAA1, PRKAA2, PRKACA, PRKX, PRL, PRMT2, PSPC1, PTBP2, PTPN1, RAB14, RAB1A, RANGRF, RAPGEF1, RASL10B, RBX1, RGN, RHCE, RHOB, RHOD, RIC1, RNASE1, RNF123, RNF17, RNF5, RNH1, ROBO3, ROCK2, RORC, RPS3, RPS9, RPUSD3, S100A10, SCARF1, SCHIP1, SEC13, SENP1, SERPINB9, SERPINE2, SFTPD, SLC10A2, SLC18A2, SLC1A4, SLC25A53, SLC26A4, SLC4A4, SLC4A9, SLC8A1, SLIT2, SMAD2, SMAD4, SMAD7, SMARCE1, SMG8, SMPD1, SNAP29, SNRPF, SOCS5, SPTAN1, SRC, SSUH2, STAU2, STING1, STK39, STMN3, STX18, SUSD4, SYN1, SYT3, TAF12, TAF4, TALDO1, TBC1D2, TBC1D25, TCTN1, TEC, TEX15, TGFB1, THBS4, TIE1, TLR1, TMED9, TMPRSS4, TNFSF11, TNR, TRAPPC1, TRIM61, TRMT10A, TRPV2, TUBA1C, TUBAL3, UBE2D3, UBR5, UHRF1, USP10, USP8, UTP11, VAC14, VCP, WAS, WNK2, WNT5A, XDH, ZBTB26, ZEB1

Column: mmc5.xlsx-h_all_v2022_1_Hs_symbols-Unnamed_584
Genes (304): ABCE1, ACACA, AKAP8L, AKIRIN2, ALX1, ANAPC11, ANKRD33, AP5Z1, APC, APEX1, APP, ARF1, ARG1, ASMT, ATF1, ATP6V0E2, ATP6V1E1, AURKB, B2M, B4GALT4, BBS7, BCAR1, BDKRB2, BHLHE41, BIRC5, BLTP1, BMP5, CACNA1I, CACNB4, CALB2, CALR, CASP8, CAV2, CBR1, CCDC88A, CCL1, CCL24, CCNG1, CCNT1, CD38, CD86, CDC42, CFI, CHMP1B, CHMP4C, CHST11, CLXN, CTDSPL2, CYRIB, DCLRE1C, DGKI, DHRS11, DLL1, DNAH3, DPH3, DRC1, EHD2, EIF2AK3, EPM2AIP1, ERAP1, EVX2, EZR, F8, FAM50A, FASTKD5, FBXL20, FGF16, FHOD3, FOXA1, GCNT1, GDE1, GHRL, GMFB, GRID2, GRIK5, GRM1, GSK3A, GUCA1A, GUCY1B1, GZMB, H2BC21, HACE1, HCK, HCRT, HELT, HFE, HIF1A, HIF1AN, HIP1R, HK2, HLA-DQA2, HLA-DRB1, HLA-DRB5, HMGN3, HMX2, HNF4A, HNRNPA2B1, HSD17B1, HSPA1A, HTR2B, IARS1, IDE, IFRD1, IFT52, IGFBP3, IHH, IL15, IL17D, IL1B, IMPACT, ISG20, ITGA4, JUP, KCNIP3, KCNJ3, KDR, KLHL20, KLHL25, KRT19, KRT79, LATS1, LDLR, LLPH, LMCD1, LRP2, LRRTM3, MAG, MAGEE1, MAP2K3, MAP2K7, MAP3K7, MAP4K4, MAPK1, MARF1, MARK3, MB, MED4, MEF2A, MEF2C, MICALL2, MKX, MMP1, MMUT, MRPS6, MSH4, MSR1, MT-ATP6, MT-CO2, MT3, MX1, MYCBP, MYL1, MYLK3, MYO1C, MYO1E, NABP2, NAPG, NCK1, NCOR1, NF2, NGB, NLGN2, NLGN4X, NOX4, NPAS2, NRG1, NTHL1, NTN3, NUP93, NUPR1, OPRM1, OR2H2, OR2T35, OR2V2, OR4K3, OR51A4, OR6J1, ORC5, OTUD7B, P2RX7, P4HTM, PAGR1, PBX1, PCDHGA3, PDE2A, PDGFRB, PDIA2, PHF10, PHF14, PHLDB2, PIK3C2B, PIK3CD, PIK3CG, PINX1, PJVK, PKD1, PLAA, PLCB1, PLEK, PLET1, POLR2K, PPARD, PPFIA1, PPP1CC, PPP1R12B, PPP3CB, PPP3R1, PRKCA, PRKCE, PRLR, PROC, PTPN2, PXK, RAB5A, RAE1, RANGAP1, RBMXL2, RECQL5, RGP1, RHD, RIC8A, RNASE2, RNF26, RPL22, RPRD1B, RPS10, RPS6KA3, RRM1, RYK, S100A10, S100A13, SAMD1, SCAI, SELENOH, SERPINB8, SHISA7, SHROOM2, SLC11A1, SLC12A9, SLC16A1, SLC18A3, SLC22A13, SLC25A18, SLC25A4, SLC8A3, SMAD3, SMTN, SNCA, SNX6, SON, SPATC1L, SPOPL, SREBF1, SSBP1, STC2, STIL, SVBP, SYT8, TAF13, TAF4B, TBC1D17, TBC1D22B, TBC1D31, TCF15, TDRD1, TEX11, TEX14, TFPT, TFRC, TGFB1I1, THY1, TINAGL1, TK1, TLR6, TMTC1, TNFRSF4, TOMM22, TOP2B, TP53, TP63, TPK1, TREM2, TRIM21, TRIM75, TRPC7, TUT1, TYW2, UBE2E1, UBE2O, UGT1A1, UPB1, USP8, VPS18, VPS41, WFS1, WNT3A, XRCC1, YARS1, YIPF6, YOD1, YTHDC2, YTHDF2, ZDHHC7, ZNF516

Column: mmc5.xlsx-h_all_v2022_1_Hs_symbols-Unnamed_585
Genes (305): ACER2, ACVR2B, AIM2, ALYREF, AMTN, ANXA2, APP, ARF3, ARHGEF6, ASNS, ATF4, ATXN1L, AURKA, B3GNT5, B4GALT3, BCL11B, BDNF, BFSP1, BIRC2, BRD7, BTAF1, BTG1, C7, CABP4, CACNA1H, CAD, CAMKK1, CASP9, CAV3, CCDC47, CCL2, CD74, CES2, CFAP157, CHMP4A, CLEC7A, CNNM4, CNOT7, CNOT9, CNPPD1, CNTNAP1, CSN3, CX3CL1, CXCR2, CXXC5, DAZ4, DCDC2, DCHS1, DCLRE1B, DDX51, DHX58, DIMT1, DNAJA4, DPP9, DTD1, DYNC2H1, EEF2K, EHF, EIF2AK2, EIF4H, EMC2, ENAH, ENPP1, FBXO31, FEM1A, FOXA3, FOXP1, GALNT9, GEMIN4, GNAQ, GPC1, GPR35, GRIN2A, GRN, GSK3B, GTF2A1, GTF2IRD1, GUCY1A1, H2BC13, HAP1, HAUS4, HDAC3, HDGF, HHEX, HIF1A, HIVEP1, HLA-DQB1, HLA-DRB1, HLA-E, HMGB1, HMGB2, HNRNPD, HNRNPU, HRAS, HS2ST1, HSD17B10, HSD17B3, HSD17B8, HSP90AA1, HSPA1B, HSPA4, HTR2C, HTT, IFI16, IGF1, IGFBP5, IL10, IL18, IL6, ILDR1, INSIG2, IQGAP1, ITGA8, ITGB1, ITGB4, JUN, KAT2A, KCND2, KCNIP2, KCNJ4, KCNK16, KIF13B, KIF27, KIF3B, KIT, KNSTRN, KRTAP24-1, KRTAP4-11, LACRT, LBP, LEP, LGALS9, LHX2, LRP6, LRRC8A, MAGEF1, MAGI2, MAJIN, MAP2K7, MAPK12, MAPK8, MAPK8IP1, MATK, MCAM, MED1, MEF2C, MEF2D, MEN1, MIA3, MIER1, MLH3, MMP10, MRPS5, MSH5, MSI1, MT-ATP8, MT-CO3, MTARC1, MTNR1B, MX2, MYC, MYD88, MYL2, N4BP1, NAIP, NANOS2, NAPRT, NCOR2, NEURL1, NFE2L2, NLGN2, NLRP9, NOX5, NR1D1, NRP2, NSD2, NTN1, NUCLEOLIN, OFD1, OGDH, OR2A4, OR4A47, OR4N4, OR51A2, OR51G1, OXT, P2RY1, PAFAH2, PANK1, PANK3, PARL, PARP8, PARPBP, PBX2, PCDHGA2, PDGFA, PDGFB, PDGFRB, PEAK1, PEPD, PI4KB, PID1, PIGS, PIK3C2G, PIK3R1, PIN1, PKP1, PLA2G2A, PLA2G2E, PLA2G2F, PNPLA1, PPARD, PPARG, PPP3CA, PPP3CC, PPP3R2, PRKAA2, PRKACB, PRKAG1, PRM1, PROK2, PRTG, PTPN11, PVALB, QARS1, RAB11B, RAB20, RAB5B, RAC1, RAP1GDS1, RASAL1, RCC2, RECQL4, RETN, RHOA, RNASE3, RNF130, RNF17, RNF20, ROCK1, ROR1, RPS11, RPS3, RPTOR, RRP1, RXFP3, SBF1, SCIMP, SCOC, SCP2, SEMA5A, SERPINB9, SERPINF1, SERPINF2, SHISA9, SLC12A1, SLC16A7, SLC18A2, SLC25A19, SLC2A10, SLC44A2, SLC4A4, SLC6A4, SLC7A5, SLC9A1, SMAD4, SMARCC2, SNRPC, SNTG2, SOCS3, SPAST, SPG11, STAT3, STX7, SUPT7L, TAF5, TAS2R20, TBP, TCF3, TELO2, TGFB1, TGFB2, TIE1, TINAG, TK2, TMEM108, TP73, TPBG, TRIM44, TRIM68, TUBB2B, TWSG1, UBE2G1, UBE2M, USP36, USP40, VGLL4, WEE2, XRCC3, YPEL5, ZACN, ZFP36L1, ZFYVE28, ZNF804A, ZNF860
